Paper: PMC8597877
Source: Rummagene, which extracts columns of genes from supplementary tables. Genes are given as human symbols even where the study used another organism, and not in the table's order.

Column: 41366_2021_Article_1020.nxml--Group
Caption: The luciferase reporter assays were performed in chicken preadipocytes in 1**2**  The plasmid system transfected in one well of 12-well dishesPPARγC/EBPαFASNLPLFABP4GATA2GATA3
Genes (5): FABP4, FASN, GATA2, GATA3, LPL
